Paper: PMC12280909
Gene lists read by software from the paper's tables and supplementary files (Rummagene). Names were converted to human gene symbols, whatever the organism studied; row order is not kept.

Column: pnas.2502793122.sd05.xlsx-Dataset_S5-Gene
Genes (25): MX1, IL10, PLCE1, OSBPL10, OAS1, RXRA, CD209, OAS3, OASL, RNASEL, MRC1, IRF1, IL18, IL6, IL1A, TLR8, OAS2, IL1B, IFNG, CLEC4C, RIGI, MICB, FCGR2A, IRAK4, VDR
